Paper: PMC11678360
Source: Rummagene, which extracts columns of genes from supplementary tables. Genes are given as human symbols even where the study used another organism, and not in the table's order.

Column: pharmaceuticals-17-01614.nxml-Table_1-F_Code; pharmaceuticals-17-01614.nxml-Table_5-FormulationCode
Genes (10): F3 F10 F5 F7 F12 F2 F11 F9 F8 ATP5PF
